Source: Rummagene, which extracts columns of genes from supplementary tables. Genes are given as human symbols even where the study used another organism, and not in the table's order.

Genes (6): LMNA NPPA RYR2 EMD SCN5A MYL4
Column: jcm-14-08773.nxml-Table_2-Gene

Paper: PMC12734390
